Paper: PMC10912577
Source: Rummagene, which extracts columns of genes from supplementary tables. Genes are given as human symbols even where the study used another organism, and not in the table's order.

Column: jbc-27-37-s002.xls-jbc-27-37-s002-Unnamed_1
Genes (1218): GCC2, ENO1, RNF25, RPL12, ROBO3, LY6E, HFE, PRP4K, DSG3, GSTM4, CHCHD10, NDP, CORO1A, CD2AP, SLC25A10, RHOJ, TRIM27, PIKFYVE, POMK, ANKRD37, POLR3G, PRAME, OSBP2, TMSB4X, ADCY7, ZNF839, CCNG2, ZBED6, MAMSTR, LYPD6, TMEM185B, C5orf24, EXOC2, UQCRC1, PNPLA8, CAMK1, ST6GAL2, RPL36AL, SESN1, APBB1, KCNJ14, MMS22L, THAP5, SIVA1, GPC4, CLEC2L, IPMK, GSTK1, CCDC121, B3GALT4, DTWD2, KYNU, GAPDH, MTMR6, CCDC106, TRIM26, MYL9, ITPRID2, HSPB2, LYRM2, COTL1, PLAAT3, LIN9, SERPINF1, KRT14, ECH1, SCML2, ABCG2, CYP2J2, LRRC10B, HLA-DPB1, MGAT4A, CCDC138, ABHD14B, SLITRK6, GRM2, CD302, KRT23, KCTD13, PTPN22, PARP10, HM13, SPIN4, RIF1, BCAT2, RASSF6, C2orf69, H2BC12, CTSW, HLA-DPA1, NAALADL2, EVA1C, ODF2L, SULT1C4, TRO, KLK14, ANKRD50, HMGA1, RPLP0, NMD3, H2AC8, SEC14L2, DUSP22, LEFTY2, OXGR1, SLC25A29, RENBP, CCDC28B, BLMH, ACOT1, CNTFR, NUPR2, SNAPC2, AREG, NUDT14, PYCARD, RB1CC1, SLC2A11, ACY3, WDR83OS, HNMT, FAM168B, ANKRD9, THOC5, DMKN, LHPP, GDPD5, INHBA, KATNBL1, CLCA2, GATA6, SELENOM, KIF14, JRKL, SMYD3, NR2C2, USP33, SHARPIN, CTHRC1, ECT2, ARSK, EIF4EBP3, EPN1, TK1, AK5, WDR54, SDE2, MACROD1, TMEM125, SRRD, LRRCC1, LSM2, MOB1B, SLC67A2, UQCC2, QKI, RNASEH2A, ZNF718, SIGIRR, PANK3, KLK13, RTCB, NUTF2, G6PC3, RNF5, GFRA3, DDX24, DNAJC4, FIBP, C19orf18, UBXN4, ZNRF3, EPHB1, UXS1, CEP120, PCBP4, RGS10, COL9A3, ACD, MYG1, SGTB, PFN1, INAFM1, ANAPC1, LIME1, PARVG, ASPH, TFAP2B, TMEM175, IFI27L2, IGF2BP3, OTUB2, RBFA, FAM167A, NINJ2, S100A1, APOM, IGFBP5, FAM43A, NEU3, C9orf72, PRAF2, HNF4G, MIGA1, BCL2L11, LYPLA2, RFLNB, TMEM160, PGPEP1L, FOXO3, TP53INP1, GGT1, IFT80, RPL14, SERP2, MMP16, SHISA2, ZNF292, NR0B1, DRAXIN, RWDD2B, PSMC5, CST6, DXO, KRT5, PUSL1, CENPV, LY75, ZMAT3, NCKAP5, ZFYVE16, RAB3GAP1, ZNF704, SNTA1, HLA-DMA, ZNF90, CDKN2B, HSPB1, PRSS50, OSBPL8, VKORC1, PI4KA, TFCP2L1, TUBA1B, TNFAIP3, TCN2, RFXANK, AOX1, PAQR3, DAP, INPP4A, MRPS18B, CEP57L1, CASP8AP2, GPD2, HOOK3, IL6ST, GSTCD, SNAI2, TXNL4A, H3C10, CRISPLD1, HSD11B1, PTPRG, KIF27, GAS2L1, COMMD9, NXT2, PCED1B, BTBD6, AP1B1, MANEA, NANOS1, MBD5, DERL3, LRP12, SNRPD3, CCN4, OR2B6, ASL, SLC25A1, PADI2, TTYH1, IL18R1, TCF19, ZNF676, LRP1, ARMH1, PPIB, OTUD6B, TP53I3, POLR1H, SMIM22, USP32, DEPTOR, RASD1, NEDD1, CAPG, GABRP, MT-ATP6, ALG11, GSTM3, ICA1, CGREF1, EGR3, OXR1, ADAMTS16, ALDOC, HLA-B, RASD2, FBXL4, CSGALNACT1, H1-2, GRIK3, GNB4, ARHGAP22, H3-5, ZNF805, TMEM121, TSGA10, ZNF426, ARPC4, QPRT, XBP1, PKDCC, SLC30A1, HACE1, TANGO2, RCBTB1, MMP7, PTAR1, STEAP1B, MS4A15, INHBB, MT-CO2, HSBP1L1, MMP24OS, MBLAC1, CSNK2B, ORMDL2, SLC35F5, OSBPL7, ETFB, FAM217B, PHETA2, USE1, S1PR2, CXCL8, RALB, TXLNB, USP13, CYP7B1, FZD6, RAB1B, COBLL1, BIRC3, NR4A2, GEM, BRINP2, INSYN2B, MT-CO1, POLR2L, ALG10B, ZSCAN1, CXCR4, ANXA2R, IFI27L1, EMILIN3, CYBA, CPT1C, DOCK11, PHF6, RBM12B, CDC45, RBM43, VWA5A, CA11, EFNA5, PUS7L, RAB25, DHRS3, RBM42, FMNL2, CNDP2, KRT81, PPM1D, APOE, H2BC17, ZNHIT1, OXTR, TSPAN12, ZC3HAV1L, PRPF31, RAB27B, FAM107A, ASCC3, RBBP8NL, RABL2A, CHM, ANKRD36B, NPY1R, TRIM23, SLC66A2, BDP1, PDE6B, MTX3, APOBEC3F, TNKS2, CES3, IL13RA2, FH, RTN4RL2, NBL1, CASD1, C3orf70, ARSL, TAGLN, ZNF76, ANPEP, TRPM2, CCNC, NLRP2, FOXN2, H2BC5, MEGF9, MAP3K2, PRKCI, FAM135A, H2AC13, FKBP2, H2AC14, PNISR, MINDY2, STAM2, ISOC2, UBE2L3, BRINP3, CHEK2, RNASE1, PLEKHA1, LRRC34, SQOR, DZANK1, NHLRC2, GLRX, USP45, PLEKHB2, DCK, SNX16, ZNF714, ACVR1, SLC15A3, SNAP29, TRMT2A, TMEM87B, MACROH2A2, RASL10A, HYI, NRTN, CYP26B1, CYB561D2, GPX1, COL11A2, ICAM2, RPS18, EIF6, SECTM1, LOXL4, REL, APOBEC3D, RP2, TCN1, TSNAX, NDUFB8, TLCD4, ABHD14A, ATP11B, AHR, BPNT2, THAP7, AIFM3, MRPL40, RGS11, TUBB, TUBB8, GALNT3, HSPBP1, MPP2, B3GNT5, TGFB1I1, EGR2, CSN2, RPL4, CABIN1, ISG15, PGLS, KLK5, TIMM17B, MICB, RELL2, LYPLA1, FDCSP, CRYAB, MUC20, HSD3B7, NPIPB15, HES4, TRIM44, PTGS1, POLK, RPL28, DOC2A, NEU1, SLC39A7, TFR2, PARVB, NRXN1, UPK3B, SLC26A2, CDK17, DDT, CPVL, XDH, FES, SP4, MTCH1, ZFAND2B, SKIL, WHR1, FPGT, HSPB6, RBP7, RAMP2, CAPNS1, RBMS1, STAC, NCAM1, RAD51AP1, TMEM182, GJC3, ENPEP, ANKRD45, MAP2, BMPR2, TOM1, TTC21B, CCDC157, TXNRD2, HLA-DRB1, FGD6, RPP21, TTPA, CRIP2, GSTZ1, BMP7, PIK3C2A, REEP2, PQBP1, SEPTIN5, FRMD4B, ADAMTS19, TWSG1, TANK, HCRTR2, CRYBG3, AKAP11, LYSMD2, TAPBP, CXCL10, ACAN, SIRT1, MGAT5, SPECC1L, RPL3, CCDC167, ARL5A, RABGAP1L, ADAMTS14, TMEM205, EFNB3, CEACAM19, EVL, KLHL15, AMMECR1L, KLK10, RNASEH2C, COMMD1, ANKRD36C, TF, COMT, NTS, CDSN, EEFSEC, RHOC, KRT19, TEX264, ZNF165, ATXN1, FLRT3, MORC3, IMPDH2, CASTOR1, NOXO1, TIMM13, ZCCHC10, GALNT5, ARL2, MAD1L1, BAZ2B, ZNF737, SEC63, TPST2, SETD3, SURF2, RPS28, SASH1, PPP1R1B, SMIM14, MT-ND3, C1QL2, PES1, HERC6, NCK2, COMMD4, HYAL3, SAYSD1, GLIPR2, UBE2D1, PMF1, SERPINB13, CRIP1, MIEN1, UFL1, SCCPDH, ATP13A4, CGNL1, TFPT, PPIL2, KLHL24, SNRPC, CPAMD8, C6orf136, VGF, TBC1D2, TSLIG2, CAAP1, SENP7, DAXX, RERGL, PTGS2, RPL6, UBL3, GDF5, FBP1, PLAAT5, SFT2D3, MIF, OSTM1, ANKRD6, BSPRY, GLCCI1, TBC1D10A, ID1, LEMD2, EVC, TGM5, RAB33B, MYBL2, MAST1, EHMT2, EEF1A2, N4BP2, NFKBIL1, ZFP69B, EGFLAM, CA12, GCLM, HSPA4L, CD14, RAB11FIP2, TRMT61A, KLK8, FUOM, DPY19L1, TLR6, HSD17B10, SERPINB9, CDC42EP5, LCK, ERAL1, MATN2, CORO1B, PLAAT4, DGKI, CNN1, NOD2, SFRP2, EIF4EBP1, CITED4, NFKBIZ, RANBP2, PPM1L, DMXL1, CFAP97, PFDN6, ZNF415, CCDC126, SEC62, HLA-C, LPAR3, SACK1B, GPAA1, WDR25, TIPARP, RPS27A, ZIC1, RING1, EFEMP2, CUTA, HACL2, ZBTB41, ABCF1, KLHL22, COX6B1, NDUFA3, A2ML1, AGPAT1, PNRC1, ZP3, MVD, EEA1, ATP6V1E1, CNMD, PHF1, SMOC2, MFAP3L, CRABP1, SNRPA1, ZMAT5, ATP7A, SHPRH, DARS1, BAIAP2L2, PHF20L1, COL24A1, CRTAC1, HIPK3, APLP1, IFI6, IDH3G, UNC5B, DHX36, ELF1, TOP3B, GPS2, RHOV, TFIP11, GPC3, NUDT1, VPS52, PGM2L1, SERPINA5, KLK6, CEP44, UHMK1, COPZ2, GALM, MALL, CPNE7, RTN4R, CD8B, LRRC17, HHIPL1, RHOU, SMC5, EPB41L5, FBXO30, RACK1, GSPT2, RDH10, ART3, NPDC1, STEAP1, CCDC82, COL1A2, ZNF444, WDR18, FZD4, TEDC1, CLCA4, PM20D2, SBSPON, KLRG2, UST, FKBPL, DUSP15, COL14A1, TMEM65, MPI, NFAT5, CCNT2, LMTK3, MIA, CYB5R4, CINP, CLIC1, LRRC58, AIMP2, NRM, UTRN, SPAST, VARS1, SLC26A7, NRN1, BAK1, CRYL1, EDNRA, GPANK1, SELENBP1, TMEM40, GLMP, ZNF581, FUT3, TREX1, RANBP1, LALBA, SOWAHC, EFR3A, CTF1, DNAJB14, DCT, ECHS1, TRIQK, MT-ND2, GLYATL1, METRN, ECI1, EHHADH, UCHL3, RESF1, S100B, DEF6, H2AC16, KLHL5, POLD2, TFF2, DOCK4, HCFC1R1, DGCR6, RHBDD3, PSENEN, NOC4L, SOD2, AP1M2, POLR2E, CKB, EPC2, SCRN1, FIBCD1, PPP1R14A, MEGF6, ATP5MJ, FMO2, SPARCL1, RPL10A, C19orf33, PHGDH, PSMB8, UCP2, CLDN3, PPDPF, AP1S2, PLAGL1, MTFP1, MXRA5, NECAB2, CXCL11, RNF112, FNTB, TGFBR1, SSBP4, EEF1G, SPATA24, PLA2R1, APOBEC3C, CD109, ZPLD1, DNAJB4, CELF2, GGT6, ROGDI, RFK, GCA, B3GALNT1, DGCR6L, RRM2B, ZDHHC20, CLEC7A, DDIT4L, ITGA2, ESS2, RPLP2, CSGALNACT2, HMOX1, C1QL4, FKBP8, PDP2, UBA7, ZC3H6, PRR3, APOC1, FAM3B, TWF2, TMEM100, WASF3, DNAJB9, PRSS27, DENND2A, CKAP2L, DDX18, ESRRG, SMAD5, ATP5F1D, RLBP1, AJUBA, PPP2R1A, FLOT1, TTC14, REM1, PPP1R11, ERV3-1, ZNF81, PLEK2, SCARF2, CHMP2A, ALX3, SPNS2, RPL8, PHC3, COMTD1, TTL, BID, RPSA, MAP9, DRG1, SETSIP, POLR2D, RPS10, PCMTD1, SLC2A13, ANGPTL5, ZNF518A, YDJC, DST, RPL13, PCDHB10, CSRNP3, IL1R1, VAMP4, BABAM2, SLC43A3, ZNF347, LIMS1, SMCR8, ZCCHC18, UQCR10, SYCP2, TANC1, EIF5A2, PLEKHB1, SYCE1L, CLTCL1, ZNF322, SV2A, CLDND2, CLMP, EHD2, ATP6V0E2, LDOC1, SRGAP2B, ZNF621, WDR46, KCNK2, NICOL1, PGAP3, CEP162, CHADL, HIRA, CCHCR1, ITGBL1, PCDH10, ANKRD12, ACOT4, SMTN, PTHLH, RPL18, NELFE, EBP, DGKA, CENPM, PCDHB13, PDCD10, CYSTM1, TSPAN15, SEPTIN10, MBLAC2, SMARCAD1, DCPH1, HSD17B14, CLASP1, SMARCB1, XIAP, SCAMP1, PPP1R36, MCM5, TMC7, GNL1, EIF3K, CD74, IGFBP7, F8A1, ST8SIA6, S100A7, ARMC2, DEGS2, TMEM256, DHDH, DPYSL3, DIXDC1, SINHCAF, CDH11, SPOPL, GJB2, ABHD11, METTL26, ZNF124, JAG1, LMBRD2, ELOF1, EPHA7, MAGED1, H2AC17, ITGB6, SLC33A1, LTF, ANGPT1, RNGTT, COA8, ATP2A3, GADD45A, SULT2B1, TSR3, TRPT1, MRPL12, TGFBRAP1, ZBTB6, GMCL1, SMIM29, GSTT2, GPR75, COL9A2, UGGT1, GNB1L, RXRB, TMEM106B, AP4E1, MB, MDN1, CORO6, DSG1, DPY19L4, H2BC15, B3GNT7, PLA2G3, PRKCQ, PPIA, GRAMD1C, AP2S1, ADAMTS4, WNT5B, FXYD5, NT5DC2, ALX4, BANF1, C6orf47, HSD17B8, SPDEF, PSMB10, HEATR6, HSCB, XRCC3, C9orf152, MYNN, DDTL, PPIL1, FNDC3B, STAP2, MAPK13, RPL29, RPL32, MDFIC, LSP1, PEF1, DCUN1D1, ATAT1, NF2, APRT, ORC4, PPT2, PCOLCE, REEP6, GCAT, SBSN, GUCD1, COPS6, RPS6KB1, TTC33, ADSS1, FSD1, MARCHF7, SAMTOR, DDAH2, FRMD6, UGT2B7, MXD1, TRUB1, TRAM1, FBXO5, IGFBP2, ZBTB33, RGL1, ZNF853, SIRT2, MAP3K7, ZNF678, VASH2, FAM131C, GAMT, FAF1, UBE2L6, GSTM2, PTPN4, ACADS, FXYD6, FNDC3A, THOC6, MISP, AP1AR, ANKRD36, MAOA, KLHL28, BICRAL, HSPA2, SCOC, ZNF524, SLC60A1, C6orf15, IMPA1, TMEM267, ASCC2, VGLL1, LZTR1, PHACTR2, TTC5, CFAP418, RUVBL2, ARL6IP6, B3GALNT2, POSTN, ZNF724, INSIG2, IRX6, ATF6B, LYSMD3, VOPP1, VIT, CD151, ROMO1, WNT4, DMRTA1, SLFN12, ZNF264, NEK7, DENND1B, PPP1R12B, DMXL2, SDF2L1, HEY2, EDIL3, UROS, RNF167, NDUFA11, LATS1, APPBP2, IFI35, MICOS13, TNRC6C, LCTL, SLC39A4, GNRH1, PRPF40A, MT-CO3, CYP1B1, HLA-DRA, SKIC2, GMPPA, CENPQ, CLDN9, IL34, TMUB1, CCDC186, TNFAIP6, MED15, IGFL1, SLC7A11, CLIC4, RASIP1, GARIN5A

Column: jbc-27-37-s002.xls-X2_human_read-Official_symbol
Genes (179): HP, LAPTM5, TNC, CYP24A1, C1orf162, NLRC5, HLA-C, SYCP2, ITGB6, TINCR, JAK2, SERINC5, ARRDC3, C1S, ANKRD36, MYSM1, MTX3, SLC26A2, HLA-B, LGALS7B, BRCA2, PDIA2, CD52, SOD3, ASPNAT, IFI16, PSMB9, RAB20, WFDC2, C1QB, SRGN, OLR1, RGS1, RAB31, KRT14, SAMD9, SOCS3, ZNF449, HLA-DRB1, TAP1, COBLL1, TMEM176B, NICOL1, SPP1, METTL27, C1QC, CCDC85B, APOC1, TNFRSF11B, CWH43, STAT1, BTN3A3, HLA-A, KRT81, SYNGR3, BDP1, OXTR, LAMA3, COLEC11, FPR3, SCNN1B, SELE, AIF1, CD163, UBE2L6, PARD6A, FCER1G, HMOX1, HFE, FCGR2A, OSMR, CCL8, CYBB, SACK1B, RHOBTB3, PLEKHS1, CPXM2, TRIM22, S1PR4, A2M, SAMD9L, GBP1, CDC42EP5, TLX3, IFITM2, DTX3L, BTN3A2, IDO1, TXNIP, KCNF1, PDZD2, WNT5B, GNB4, FCHO2, TNIP3, CTSL, ALOX5AP, DOCK8, DMXL1, C1R, APOL3, REL, GBP4, COL8A1, LYZ, AFF4, SIX2, P2RX7, MMP12, C1QA, SPI1, APOD, HLA-DPB1, KRTAP2-3, GBP2, CXCL8, C4BPA, CD74, NRCAM, TGFBI, TGM2, ITPR1, ANGPTL4, CLDN6, CLDN9, VSIG4, HLA-DMA, APOL6, SCARA3, NOXO1, KREMEN2, ARRDC4, CD53, CSF1R, MMP9, CEACAM6, HLA-DRA, APOL1, DES, ZNF264, C4BPB, TF, N4BP2, SLC22A4, ZC2HC1A, RBP1, TMEM121, KRT86, HLA-F, FCGRT, CP, ACSL5, PARP14, LRG1, TNNC2, CTXN1, JSRP1, SRMS, FERMT3, BRIP1, FABP7, GK5, FCGR3A, PARP9, LOX, RESF1, DDX60, LAIR1, KCTD12, CCL2, SLITRK2, PIK3AP1, APOE, BTG2, FAM20A, HLA-DPA1, LTF, TYROBP, DPYD
